Paper: PMC6829599
Gene lists read by software from the paper's tables and supplementary files (Rummagene). Names were converted to human gene symbols, whatever the organism studied; row order is not kept.

Column: JEM_20180371.nxml--Gene_name
Caption: cell signaling, and glycolysis, as previously described in HL-60 cells (Ohayon et al., 2016; **Table 1**)  Proteins involved in signaling and oxidant-related processes identified by MS in the material eluted from the anti-PCNA coimmunoprecipitation in neutrophil cytosolUBA1PFN1FLNAMSNVCLARPC1BP4HBTXNIQGAP1GDI2ARHGDIAARHGDIBNCF1NCF2NCF4CORO1AGNAI2GAPDHG6PDGPIPGDPGLSALDOAALDOCHK1LDHAL6BLDHALDHBPKM
Genes (29): G6PD LDHB PGLS GNAI2 TXN NCF4 CORO1A GPI FLNA P4HB ARPC1B NCF1 GAPDH ARHGDIB ALDOC MSN LDHAL6B UBA1 ARHGDIA ALDOA HK1 IQGAP1 GDI2 PGD PKM LDHA VCL PFN1 NCF2
